Paper: PMC4441412
Gene lists read by software from the paper's tables and supplementary files (Rummagene). Names were converted to human gene symbols, whatever the organism studied; row order is not kept.

Column: v1.xml-Table_1-Unnamed_2
Genes (6): ALK, BCL2L11, BRAF, EGFR, KRAS, MET
